Paper: PMC11020785
Source: Rummagene, which extracts columns of genes from supplementary tables. Genes are given as human symbols even where the study used another organism, and not in the table's order.

Column: 13046_2024_3041_MOESM1_ESM.xlsx-PTX_resistance-related_genes-GSE28784
Genes (710): ABCA2 ABCA7 ABCB1 ABCB9 ABCD4 ABCE1 ABCF2 ABCG1 ACAA2 ACACA ACADM ACE ACLY ACO2 ACSBG1 ACTR2 ADA ADD2 ADGRE1 ADGRE5 ADGRF5 ADGRG6 ADGRL2 ADIRF AHNAK AKAP12 AKTIP ALDH5A1 ALDOC ANAPC15 ANGPTL2 ANGPTL4 ANK1 AOPEP AOX1 AP1G2 AP1M2 API5 APOC1 APOL1 APOL2 APOL3 APPBP2 APRT AQP3 AREG ARF6 ARFGAP3 ARFIP1 ARHGAP22 ARHGEF12 ARHGEF28 ARHGEF5 ARID5B ARIH1 ARMCX2 ASAH1 ASMTL ASPH ATG13 ATP2A1 ATP6V0B ATP6V1A ATP8A2 ATP9A ATRN ATXN10 AVPI1 AZIN1 BABAM2 BAK1 BAMBI BAX BAZ1B BBS1 BBS9 BCAM BEAN1 BFSP1 BLVRA BMP4 BNIP3 BNIP3L BRD7 BST2 BTBD2 C3 CALB2 CALD1 CALHM2 CAMK1D CANX CBX5 CBY1 CCDC22 CCDC69 CCDC88C CCL2 CCN1 CCND2 CCND3 CD55 CD72 CD74 CD82 CDA CDC42EP2 CDCA4 CDCP1 CDH11 CDK18 CDK4 CEBPD CFD CHFR CHST11 CHST15 CHST3 CINP CKB CLCN3 CLCN4 CLDN7 CLSTN3 CLTB CLTC CNIH3 CNOT1 CNPY3 COCH COL6A2 COL7A1 CORO2B CPA4 CPD CRADD CRELD2 CROT CSDE1 CSNK2A2 CST6 CTBS CTDSP2 CTPS2 CTSF CTSV CXADR CXCL1 CXCL2 CXCL3 CXXC1 CYB5A CYFIP2 CYLD CYP11A1 CYREN DCXR DDIT4 DDO DDX39A DEPDC5 DIPK1A DKK3 DLC1 DLEC1 DLG5 DLX4 DMBT1 DNAJB12 DNM1L DOK4 DPP8 DUSP5 DYNC1LI2 EBI3 EDIL3 EDNRB EEF2 EFHD2 EFNA1 EFNA3 EFNB2 EFR3A EGFR EIF2AK2 EIF2AK3 EIF2B2 ELK1 EMP1 ENTR1 EOLA1 EPB41L2 EPHB2 EPRS1 EPS8L2 EREG ETS1 EYA1 F11 F12 F2RL1 FADD FAM171A1 FASN FBP1 FBXO9 FCHO1 FDFT1 FGF13 FGFR3 FGFR4 FHOD1 FKBP11 FMOD FNBP1 FNBP4 FOSL2 FOXA1 FPR1 FRMD4A FTSJ1 FUT4 FXR1 FZD6 G0S2 GAA GALNT14 GALNT6 GAS2L1 GATAD2A GCDH GCHFR GGPS1 GLIPR1 GLRX5 GLTP GLUL GMPPA GMPS GNA15 GNAI1 GNAL GOSR2 GPNMB GPR153 GPR17 GPR39 GPRC5A GPX1 GPX3 GPX7 GRK5 GSN GSPT2 GSTM1 GSTM2 GSTO1 GUCY1B1 GYG2 H6PD HADH HCFC1R1 HCLS1 HEATR1 HEG1 HERC1 HES1 HEY1 HILPDA HIRA HLA-DMA HLA-DPA1 HLA-DRA HLA-DRB1 HLA-DRB4 HLA-G HMGCR HMGCS1 HMGXB4 HOMER1 HOMER3 HOXC10 HS3ST1 HSD17B10 HSD17B4 HSD17B7 HSDL2 HSP90B1 HSPA4 HSPH1 HTRA1 HTRA2 ICA1 ICAM1 ICAM2 ICAM3 ID3 ID4 IER2 IER5 IFI27 IFITM1 IFNAR2 IFT27 IGFBP1 IGFBP3 IGSF3 IL24 IL32 IL6 IL7R ILRUN INAVA INPP4B INPP5A IQGAP1 IRS1 ISG20 ISYNA1 ITFG1 ITPK1 ITSN1 JUN KAT6A KAZN KCNAB1 KCTD3 KCTD9 KDM5A KDM5B KIF23 KIFAP3 KLC1 KRAS KRT15 KYAT3 L1CAM LAMB1 LAMC1 LAMP1 LARS1 LDB1 LDOC1 LGALS8 LIF LIMCH1 LIPG LMCD1 LOXL2 LPGAT1 LPXN LRP12 LRP5 LRP8 LSM4 LTBP3 LY6E MAGEA1 MAGEA12 MAGEA6 MAGEB2 MALL MAP1B MAP3K4 MAP4 MAP4K4 MAP7D3 MAPT MAX MBIP MBP ME2 MED1 MED13 MED14 METTL1 MFAP1 MFAP2 MFAP3 MGMT MICAL2 MID1 MISP MITF MMP14 MOCOS MPHOSPH6 MPP2 MPPE1 MRC2 MRPS16 MSH3 MTF2 MTMR2 MTREX MTSS1 MX2 MXRA8 MYH10 MYH9 MYL12A MYOF NAA15 NAA50 NAP1L1 NARS1 NCOR2 NDC80 NDP NDRG1 NEDD4L NES NFKBIE NINJ2 NIPSNAP1 NIPSNAP2 NKX2-1 NLE1 NLRP2 NPDC1 NPM3 NPR1 NR1D2 NR2F1 NR2F2 NR4A2 NRP1 NT5E NUAK1 NUCB2 NUDT4 NUP160 NUP210 NUP50 OAS2 OTUB2 P2RY13 P3H4 PAFAH1B1 PALS1 PAM PAOX PAWR PBX2 PCBD1 PCYOX1L PDE9A PEBP1 PECAM1 PFKFB3 PFN2 PGF PGLS PHKB PHTF2 PI4K2A PIK3CB PITPNB PKP3 PLAAT4 PLAT PLAU PLCB1 PLD1 PLEKHS1 PLOD2 PLPP3 PLXND1 PMEPA1 PMP22 PMPCB PNMA8A PNPLA2 PNPLA4 PODXL POLM PPAT PPFIA3 PPID PPIF PPP1R12A PPP1R7 PPP3CA PPP6R3 PQBP1 PRKAB1 PRKACB PRKCI PRMT2 PRR13 PRRC2C PRSS2 PRSS3 PSIP1 PSMD12 PSMD9 PTGES PTPN12 PTX3 PUS1 PYCARD RAB11FIP1 RAB15 RAB17 RAB26 RAB31 RAB35 RAB3A RALBP1 RAPGEF2 RASSF4 RBL2 RBM3 RBMS1 RCAN2 RDX RECK RECQL5 REEP2 RFC1 RGCC RGS10 RGS19 RHOBTB3 RIOX1 RMND5A RNASET2 ROBO1 ROCK2 RPS6KA3 RRAD RUBCN RUFY3 RXRB RYBP S100A2 S100A4 S100P SACM1L SCARA3 SCML2 SCN5A SEC23A SEL1L3 SEMA3G SEPTIN6 SEPTIN9 SERPINA1 SERPIND1 SERPINE1 SERPINE2 SFI1 SFXN3 SGCB SGPL1 SH3BGRL3 SH3GLB1 SHC1 SHISAL1 SIVA1 SIX1 SLC12A7 SLC16A2 SLC16A5 SLC29A1 SLC2A3 SLC31A2 SLC37A1 SLC38A2 SLC43A3 SLC47A1 SLC61A1 SLC67A1 SLCO4A1 SLTM SMAD2 SMAGP SMARCA2 SMIM7 SNX4 SOCS1 SOCS3 SON SOX4 SPANXB1 SPARC SPATA20 SPRY2 SRD5A1 SREBF2 SRP54 SRPX2 SSX1 SSX3 ST13 STAT5A STC1 STEAP3 STK16 STK3 SUPT16H SYNGR1 SYNGR3 TACC2 TACSTD2 TAF1B TAF2 TAGLN TAGLN2 TASP1 TBC1D2 TBC1D5 TBCC TBXAS1 TDP1 TEAD4 TECPR2 TERF2IP TEX261 TFAP2C TFE3 TFF1 TFF2 TFF3 TFPI2 TFPT TFRC TGFB2 TGM2 TIMM10 TIMP1 TIMP3 TINAGL1 TLE3 TLK2 TMEM158 TMEM185B TMEM97 TMX4 TNC TNFRSF1B TNPO2 TNRC6B TNS1 TOP2A TPD52L1 TPP1 TRAF1 TRAPPC11 TRIM8 TSPAN14 TSPAN31 TSPYL5 TTC38 TUBA4A TUBGCP2 TUG1 TXNL4A TYW1 TYW2 UBE3B UBR5 UBXN4 ULBP2 UNC119 UQCRC2 USP14 USP18 USP24 USP46 UXT VAMP3 VAV1 VEGFA VPS37B VWA8 WARS1 WBP1L WDR3 WDR41 WDR45 WDR48 WDR7 WDR73 WLS WNT5A WNT7B WWOX WWP1 WWTR1 XK XPNPEP1 XPNPEP3 YES1 YIPF3 YME1L1 ZFYVE21 ZKSCAN1 ZMIZ1 ZMIZ2 ZNF132 ZNF185 ZNF212 ZNF217 ZNF329 ZNF532 ZNHIT6 ZNRD2 ZSCAN18 ZZZ3

Column: 13046_2024_3041_MOESM1_ESM.xlsx-PTX_resistance-related_genes-GSE90564
Genes (1659): A4GNT AADACL2 ABCA8 ABCB1 ABCB4 ABCB5 ABCC12 ABCG1 ABCG4 ABHD1 ABHD12 ABLIM1 ACADL ACADM ACKR1 ACMSD ACRV1 ACSM4 ACTB ACTC1 ACTN4 ACTRT1 ACVRL1 ADAM11 ADAM20 ADAM22 ADAMTS20 ADAMTS7 ADCY2 ADGRB3 ADGRG4 ADGRG6 ADGRG7 ADGRV1 ADH1B ADH6 ADH7 ADISSP ADM5 ADORA3 ADPRH ADRA1A AEN AFF2 AFF3 AGO1 AGTR1 AGTR2 AGXT2 AIF1 AK2 AKAP4 AKAP6 AKR1D1 ALCAM AMBRA1 AMIGO3 ANGPTL1 ANGPTL5 ANGPTL7 ANKK1 ANKMY2 ANKRD22 ANKRD30A ANKRD34C ANKRD44 ANKS1B ANKS4B ANXA1 AOC3 AP1S3 APMAP APOA2 APOB APOBEC1 APOBEC2 APOBEC3C APOBEC3D APOBEC3F APOBEC3H APOBEC4 APOC3 APOL4 APOL6 AQP4 AQP9 ARFGAP1 ARFRP1 ARG1 ARHGAP23 ARL11 ARL14 ARPP21 ARSI ASB11 ASB14 ASCL4 ASIC3 ASMT ASPHD2 ASPN ASTN1 ASXL3 ATAD2 ATCAY ATF3 ATF5 ATF7IP2 ATG13 ATG9B ATP10B ATP13A4 ATP5MGL ATRN AVPR1A B2M B3GALT2 BAAT BACC1 BACH2 BAIAP2L1 BANF2 BATF2 BCAN BCAS1 BCHE BCL2L1 BDKRB1 BEST1 BEST3 BHLHE23 BHMT BICD1 BLOC1S3 BLOC1S5 BMAL2 BMF BMP1 BMP15 BMP3 BNC2 BNIP5 BPIFA3 BPIFB6 BPNT2 BRCC3 BRD8 BRF1 BRINP2 BRWD3 BTBD3 BTC BTG2 BTNL8 BTNL9 BZW2 C10orf71 C10orf90 C11orf16 C11orf86 C15orf62 C19orf33 C1QC C1QL3 C1orf185 C1orf21 C1orf226 C3orf49 C8B C9orf57 CA6 CA9 CABCOCO1 CACNA1C CADM2 CALB1 CALB2 CALHM2 CALHM3 CALML4 CALN1 CAMK2A CAPN12 CARD18 CASP10 CASP12 CASR CATSPERT CAV2 CBLB CBX6 CCDC116 CCDC141 CCDC152 CCDC39 CCDC63 CCDC7 CCDC70 CCDC83 CCER1 CCL14 CCL23 CCL7 CCL8 CCN4 CCND1 CCNL2 CCR2 CCR8 CCR9 CCSER1 CD160 CD22 CD38 CD55 CD58 CD69 CD84 CDC42EP5 CDH15 CDH17 CDHR5 CDK18 CDKN1A CDX4 CDY2A CEACAM1 CEACAM16 CEACAM8 CEBPD CEP250 CEP57 CEP72 CFAP263 CFAP54 CFAP57 CFAP58 CFAP65 CFAP70 CFAP91 CFHR5 CFI CFTR CHD2 CHD5 CHL1 CHN2 CHRNB2 CHST15 CHST4 CHST6 CHST7 CHSY3 CIB4 CILP CKMT2 CLBA1 CLDN1 CLDN18 CLDN22 CLEC12A CLEC1B CLEC20A CLEC2D CLEC2L CLEC3A CLEC5A CLEC6A CLIP4 CLNK CLPTM1 CLPTM1L CLRN1 CLSTN1 CLVS1 CMA1 CNGA3 CNOT4 CNP CNR1 CNTNAP4 COL11A1 COL1A2 COL20A1 COL22A1 COL25A1 COL4A3 COL6A6 COMMD3 COMP COPG1 COPS8 CPA1 CPA6 CPB2 CPLX3 CPNE1 CPO CPXCR1 CPXM2 CR1L CR2 CRB1 CRCT1 CRHBP CRIP2 CRISP1 CRNKL1 CROT CRP CRYGS CSMD1 CSMD2 CSRNP3 CSRP1 CSRP3 CTCFL CTHRC1 CTNNA3 CTRB1 CTSA CTSC CTSL CTSV CTTNBP2 CTXN3 CUX2 CWH43 CXCL12 CXCL13 CXCR6 CXXC4 CXorf58 CYBB CYCS CYLC1 CYLC2 CYP1B1 CYP24A1 CYP26A1 CYP26C1 CYP2C18 CYP2C8 CYP8B1 CYSLTR2 CYTL1 D2HGDH DACH1 DAOA DAZ2 DBF4 DBH DBX2 DCAF8L1 DCC DCD DCHS2 DDO DDRGK1 DDX53 DDX60 DDX60L DEDD2 DEF8 DEFA6 DEFB127 DENND2B DENND2C DGAT2L6 DGKB DGKE DHH DHRSX DHX58 DIAPH3 DIO3 DIPK1C DIS3L2 DLGAP1 DMAC2 DMD DMGDH DMRTB1 DMTF1 DNAAF1 DNAAF11 DNAAF3 DNAAF6 DNAH12 DNAH6 DNAH8 DNAJB11 DNASE1L3 DNM3 DNMT3B DNTT DOCK1 DOCK5 DPM1 DPP10 DPPA2 DPPA4 DPYS DPYSL5 DRAXIN DRC9 DRD1 DSCAM DSCAML1 DTNA DTX1 DTYMK DUOX1 DUSP5 DUX4 DVL1 DYNAP E2F1 EBF4 ECT2L EDA2R EDN3 EHD3 EHD4 EID2 EID2B EIF1AY ELAVL3 ELAVL4 ELMO1 ELOA2 EN2 ENKUR ENTHD1 ENTPD6 EPB41L3 EPB41L4A EPHA2 EPHA3 EPHA6 EPHA7 EPHX4 EPO EPX EPYC EQTN ERCC1 ERCC6L2 ERGIC1 ERICH3 ERMN ESR2 ETFDH ETS2 ETV7 EVC2 EXOC3L4 EYA1 F13A1 F13B F5 F9 FABP1 FABP4 FAM107B FAM162B FAM171A1 FAM209A FAM209B FAM3C FAM43B FAM53C FAM90A7 FAM9A FAM9C FARP2 FASLG FASTKD5 FBF1 FBRSL1 FBXO17 FBXO2 FBXO47 FBXO6 FCAR FCER1A FCGR2A FCGR3A FCRL3 FERMT1 FEZF2 FGA FGB FGF10 FGF14 FGF16 FGF18 FGF23 FGG FHIT FIBIN FILIP1L FKRP FLG FMR1NB FNDC3B FNDC8 FOSB FOXB1 FOXJ1 FOXO4 FOXP4 FOXR2 FPR1 FRMD7 FSHB FUNDC1 FURIN FUT9 FXYD6 FZD6 G6PC1 GAB4 GABRA4 GABRA6 GABRG1 GABRG3 GABRP GABRR2 GAD2 GADL1 GALNT8 GALR1 GARIN2 GARIN6 GAST GATA2 GBA1 GBP5 GBP7 GC GCM2 GCOM1 GCSAM GDF15 GEMIN7 GFAP GFI1 GFRAL GGCX GH2 GIMAP2 GIMAP6 GJB4 GJB6 GJD2 GK2 GKN2 GLP1R GLRA2 GLRA3 GLYATL3 GMCL1 GNAS GNAT1 GNAZ GNG2 GOLGA6L6 GOLGA7B GOLIM4 GORAB GOSR2 GOT1L1 GP5 GPC5 GPR139 GPR143 GPR148 GPR174 GPR18 GPR34 GPR83 GPR87 GPR88 GPRIN3 GPX2 GRIA2 GRID1 GRIK1 GRIK3 GRIN1 GRIN2A GRIN2B GRK7 GRM1 GRM3 GRM4 GSG1L GSTA5 GSTT4 GUCY2C GYPA GYPB GZF1 H1-4 H1-6 H2AC17 HBB HCAR1 HCN1 HCN2 HCN4 HCRTR2 HELZ2 HEPACAM HERC4 HERC6 HES5 HEY1 HGF HHLA2 HIBADH HIC1 HIC2 HIF3A HIGD1C HK3 HLA-DPA1 HLA-F HMGA2 HMGB3 HMGB4 HMGCS1 HMGN5 HNF4A HOXB8 HPCAL4 HPGD HPGDS HPS4 HRH3 HRH4 HS3ST1 HS3ST4 HSF5 HSFY2 HSPB7 HTN3 HTR1D HTR1F HTR2A HTR2C HTR3B IBSP ICA1L ICAM1 IDO1 IER5L IFI27 IFI35 IFI6 IFIH1 IFIT3 IFIT5 IFNA10 IFNA16 IFNA2 IFNA21 IFNA8 IFNG IFNK IFNW1 IGF1 IGF1R IGF2 IGF2BP2 IGFL2 IGFL3 IGFN1 IKZF3 IL17B IL18R1 IL2 IL20 IL21 IL23A IL25 IL2RB IL36RN IL4 IL4I1 IL5RA IL7R IMPG1 ING5 INHA INHBA INO80 INS-IGF2 INSL4 INSM1 IP6K1 IQCF6 IRF1 IRF7 IRS4 ISG15 ISG20 ITGA8 ITGBL1 ITIH5 ITPK1 ITPKC ITPRID2 JAG1 JAKMIP3 JCAD JSRP1 KALRN KCNA1 KCNC1 KCNC2 KCND2 KCNG2 KCNH5 KCNIP1 KCNJ1 KCNJ14 KCNJ3 KCNJ9 KCNK10 KCNK17 KCNK18 KCNK3 KCNMA1 KCNN4 KCNQ2 KCNS2 KCTD17 KDSR KEL KIAA0930 KIAA1210 KIAA2013 KIF23 KIF6 KIR2DL2 KIR2DS3 KIT KITLG KLB KLC3 KLF5 KLHL1 KLHL21 KLK1 KLK11 KLK12 KLK15 KNDC1 KPTN KRT12 KRT2 KRT40 KRT72 KRT80 KRTAP10-11 KRTAP19-4 KRTAP2-2 KRTAP22-2 KRTAP24-1 KRTAP4-1 KRTAP4-4 KRTAP9-3 KRTAP9-4 KRTAP9-9 KY LALBA LAMA2 LAMC2 LAMP3 LAS1L LBP LCE1B LCN6 LCP2 LDB2 LDB3 LECT2 LEP LEPR LEPROTL1 LGALS9C LGMN LGR5 LGSN LHCGR LHX3 LHX6 LILRB4 LILRB5 LIX1 LLGL1 LMCD1 LMLN LMNTD1 LMO1 LMO2 LMO3 LMTK1 LOC728392 LOXHD1 LOXL2 LPAR4 LPAR6 LPIN1 LRP2BP LRP3 LRRC37B LRRC38 LRRC7 LRRC70 LRRN1 LRRTM3 LRRTM4 LSP1 LTBP2 LYG2 LYN LYPD3 LYRM1 LYRM9 LYST LYVE1 LYZL4 LZTFL1 MAD2L2 MAFF MAGEB16 MAGEB17 MAGEB5 MAGEC1 MAGEC2 MAGEE2 MAGI1 MAL MAML1 MAOB MAP1LC3B MAP2K3 MAP3K14 MAP3K19 MAP3K20 MAPK6 MAS1 MASP1 MBL2 MCF2L2 MCHR1 MCHR2 MED10 MED14 MEPE MFAP3L MGAT4C MINAR2 MKKS MLC1 MLXIPL MMP20 MMP24 MMP26 MMP9 MNDA MOGAT1 MON1B MON2 MOV10L1 MPO MRGBP MRGPRX2 MROH9 MS4A6A MSR1 MSTN MTFMT MTHFR MTMR10 MUC12 MUC3A MUC4 MUC5B MX1 MXRA5 MYADML2 MYBPHL MYCT1 MYEF2 MYH1 MYH15 MYH4 MYH7B MYH8 MYL1 MYO16 MYO3A MYO3B MYOT MYOZ2 MYPN MYRF MYT1L NAALAD2 NAGA NALF1 NAT2 NCKAP5 NDNF NDUFB1 NEFH NEUROD1 NEUROD4 NFE2 NFYA NGFR NHS NIFK NKAIN2 NKX1-2 NKX2-6 NKX2-8 NLGN4Y NLRC5 NLRP6 NLRP9 NMB NMBR NMD3 NOS2 NOTUM NOX1 NOX4 NPAS1 NPAS3 NPC2 NPFFR2 NPSA NPTN NPTXR NPY2R NR1D1 NR1H4 NR1I2 NR4A1 NRG3 NRP2 NRSN1 NRXN3 NSD1 NT5C2 NTN5 NTNG1 NTRK2 NTRK3 NUDT14 NUDT3 NUP210L NUP98 NXPH1 NXPH2 NXT1 OAF OAS1 OAS2 OAS3 OBSL1 OCA2 OCRL ODF1 ODF2L OFD1 OGFR OLFM2 ONECUT1 OPA3 OPHN1 OPN5 OR10A3 OR10A6 OR10A7 OR10AG1 OR10G9 OR10K1 OR10K2 OR10S1 OR10W1 OR10X1 OR11L1 OR13C2 OR13C8 OR13F1 OR13G1 OR13J1 OR2AE1 OR2AK2 OR2L13 OR2L2 OR2T12 OR2T33 OR2T34 OR2T8 OR4A47 OR4C12 OR4C13 OR4C45 OR4D1 OR4F15 OR4K1 OR4K5 OR51B2 OR51B6 OR51E1 OR51E2 OR51L1 OR51S1 OR52K1 OR52N2 OR52N4 OR56B1 OR5AC2 OR5AR1 OR5B3 OR5D14 OR5D18 OR5H2 OR5K1 OR5K4 OR5M10 OR5M11 OR5M8 OR5M9 OR5T1 OR5T3 OR6C1 OR6C2 OR6C3 OR6C6 OR6C68 OR6C70 OR6F1 OR6P1 OR6S1 OR6X1 OR7A5 OR8B2 OR8D4 OR8H3 OR8I2 OR8U8 OR9A4 OR9G1 OR9G9 OR9K2 OTOR OTULINL OTX2 P2RY14 P4HA2 PAGE1 PAGE2B PAH PAK5 PALLD PALM PARD6B PARL PARP12 PARP14 PARP15 PARP6 PASD1 PAX3 PAX6 PBX4 PC PCDH10 PCDH11Y PCDH12 PCDH15 PCDH17 PCDH18 PCDHA1 PCDHB1 PCDHB10 PCDHB11 PCDHB14 PCDHB9 PCDHGB2 PCLO PCSK2 PCSK5 PDCL2 PDE11A PDE1C PDGFD PDIA2 PDIA3 PDK1 PDLIM5 PDYN PDZRN4 PFDN4 PFKL PHF6 PHLDB2 PHOX2A PIEZO1 PIK3R2 PIK3R6 PIWIL1 PKD1L1 PKD2L2 PKIG PKNOX2 PLAC1 PLAC8 PLAC9 PLAUR PLCB2 PLCH1 PLD5 PLEK PLEKHG4B PLEKHG7 PLEKHM1 PLEKHM2 PLET1 PLN PLOD1 PLP1 PLPPR5 PLXDC1 PLXNA1 PLXNC1 PM20D1 PMCH PML PMP2 PMS1 PNPLA4 PNPO PODN PODNL1 POF1B POFUT1 POLH POLR3F POTEA POU1F1 POU3F2 PPEF2 PPFIBP1 PPIB PPP1R15A PPP1R2C PPP1R3A PPP3CC PPP4R4 PRADC1 PRAMEF2 PRB4 PRDM1 PRDM14 PRDM9 PREPL PRG4 PRH2 PRKCE PRKN PRMT2IP PRND PRNP PROZ PRPH2 PRSS48 PRSS54 PRUNE2 PRX PSG1 PSG2 PSG5 PSG8 PSMA8 PSMB9 PTCHD3 PTGER3 PTGER4 PTGS1 PTH PTHLH PTPRA PTPRB PTPRC PTPRH PTPRK PTPRQ PVALB PYGM PYY RAB3C RAB3IL1 RABGAP1L RALBP1 RAPGEF1 RASD2 RASGRP1 RASGRP2 RASL11A RASL12 RAVER1 RBFOX2 RBM20 RBM46 RBMXL2 RCVRN RD3 REG3G REG4 RELB RELN RER1 RETREG1 RGL4 RGS1 RGSL1 RHD RHEBL1 RHOH RICTOR RILP RIMBP2 RIMS1 RIPK3 RIPOR3 RNASE10 RNASE2 RNASE3 RND1 RNF17 RNF207 RNF212 RNF24 RNMT ROCK2 ROPN1L RPH3A RPL10L RPL22L1 RPRML RPS10 RPS6KA5 RPTN RRAGD RRM2 RS1 RSAD2 RSPH10B RSPO1 RTL4 RTN1 RTN2 RTP3 RTP4 RUBCN RUNX1T1 RXFP1 RXFP2 RYR2 S100A12 S100A7A S1PR3 SAGE1 SALL4 SAMHD1 SATL1 SCAMP5 SCFD2 SCGB1C1 SCGB2A2 SCGB3A1 SCHIP1 SCIMP SCLY SCML4 SCN10A SCN1A SCN1B SCN7A SCN9A SCRT1 SCX SDC4 SDCCAG8 SDHAF1 SDK2 SEC14L3 SEC14L4 SEC23B SEC24A SEL1L SELP SEMA6A SEMA6D SERPINA1 SERPINA11 SERPINB12 SERPINB3 SERPINB4 SERPINB5 SERPINB7 SERPINB8 SETDB2 SFN SFRP4 SFTPB SFTPC SFXN5 SGCG SGCZ SH2D1A SH3GLB2 SH3KBP1 SHANK3 SHC4 SHLD1 SHOC1 SHROOM2 SI SIAH3 SIGLEC1 SIGLEC10 SIGLECL1 SIRPA SIRPB1 SIRPG SIRT2 SKP1 SLAMF6 SLC11A1 SLC13A4 SLC14A1 SLC16A12 SLC17A1 SLC17A2 SLC17A8 SLC22A15 SLC22A23 SLC23A1 SLC23A2 SLC25A23 SLC26A5 SLC2A12 SLC2A7 SLC30A10 SLC35B2 SLC36A2 SLC36A4 SLC3A1 SLC43A2 SLC46A2 SLC4A1 SLC4A10 SLC4A11 SLC5A12 SLC6A1 SLC7A10 SLC7A6 SLC7A9 SLC8A3 SLC9C1 SLCO1A2 SLCO1B3-SLCO1B7 SLCO1C1 SLCO6A1 SLF2 SLFN14 SLIT1 SLITRK2 SLN SMAD3 SMCO2 SMIM43 SMOC2 SMOX SMPX SNRPB SNRPB2 SNTG1 SNX13 SNX21 SNX5 SOHLH1 SORBS1 SORCS1 SORCS2 SORCS3 SOX14 SOX6 SP8 SPARCL1 SPATA16 SPATA31A3 SPATA31F1 SPATC1 SPATS1 SPDEF SPEF1 SPEM1 SPINT4 SPO11 SPOCK3 SPON1 SPRR2A SPRR2D SPRR2E SPRR4 SPRYD3 SPZ1 SRGAP3 SRPK1 SRRD SRRM4 SRSF10 SRY SSTR1 SSTR2 SSX1 SSX2 SSX7 STATH STK35 STMN2 STMN3 STPG2 STX3 SUCNR1 SULT1C4 SULT6B1 SUN2 SVOP SYN3 SYNPO2 SYT13 SYT16 SYT2 SYT4 TAAR1 TAB1 TAC3 TAF1 TAL2 TAP1 TARP TAS2R3 TAS2R38 TBC1D10B TBPL1 TBPL2 TBR1 TBX5 TBXT TCEAL1 TCEANC TCF21 TCL1B TCN1 TDO2 TEDDM1 TEX26 TEX35 TEX9 TFEC TGFB1 TGM1 TGM3 THBS4 THPO THSD7A TIE1 TIMCC TLCD4 TLR6 TLR7 TLX1 TM4SF20 TM7SF2 TMC8 TMEM163 TMEM170B TMEM187 TMEM201 TMEM213 TMEM220 TMEM230 TMEM243 TMEM26 TMEM39A TMEM51 TMEM62 TMEM87A TMIE TMIGD1 TMPRSS11D TMPRSS15 TMPRSS7 TNC TNFRSF13B TNFRSF19 TNFRSF25 TNFSF11 TNFSF9 TNMD TNNC2 TNNT1 TNP1 TP53INP2 TP53RK TPH1 TPH2 TPPP TPPP2 TPSAB1 TRAPPC10 TRDMT1 TRDN TRIM14 TRIM15 TRIM22 TRIM29 TRIM55 TRIM72 TRMT9B TRPC5 TSBP1 TSHR TSLP TSPAN11 TSPAN16 TSPYL6 TTC16 TTC17 TTLL2 TTLL8 TTN TTR TUBB2B TXLNB TXNRD3 TYR U2SURP UBAP2L UBASH3A UBOX5 UBXN10 UCHL3 UGT2A3 UGT2B4 UGT3A1 UIMC1 UNC45B UNC5C UNC5D UNC80 UPK1B USF2 USP18 USP39 USP9Y UTS2R UTY VAMP3 VARS1 VAT1L VDAC1 VEGFA VENTX VPREB1 VPS37D VPS39 VPS53 VPS9D1 VSIG10 VSTM2A VSTM4 VSTM5 VWA5B1 VWC2 VWDE WDFY4 WDR20 WDR53 WDR5B WDR86 WDR88 WFDC10A WFDC13 WIF1 WNT2B WRAP53 XRN2 YIF1B YJEFN3 ZBBX ZBED1 ZBED2 ZBP1 ZBTB12 ZBTB8B ZDHHC11B ZFAND5 ZFP2 ZGRF1 ZMAT1 ZNF100 ZNF133 ZNF146 ZNF154 ZNF205 ZNF226 ZNF227 ZNF23 ZNF337 ZNF343 ZNF345 ZNF365 ZNF385C ZNF426 ZNF44 ZNF461 ZNF510 ZNF521 ZNF565 ZNF567 ZNF568 ZNF575 ZNF585B ZNF595 ZNF614 ZNF648 ZNF66 ZNF697 ZNF701 ZNF705D ZNF777 ZNF780B ZNFX1 ZP1 ZSCAN5C ZSWIM2
